Paper: PMC6075143
Source: Rummagene, which extracts columns of genes from supplementary tables. Genes are given as human symbols even where the study used another organism, and not in the table's order.

Column: supp_gad.316034.118_Supplemental_Table1_hnRNPA1_RNAseq_splicing_targets.txt--elements
Caption: Supplemental Material
Genes (2319): CD46 PANK2 PARP1 MARK2 PPIH ADAT2 GORASP2 TRIT1 MICALL2 MAGEA2 PUS3 ATP5PB IMPDH2 TMEM43 MRPS18B CEP20 ATR CRYZ MCAM PPIP5K2 PIGF YAF2 PPIA WDR31 PHB1 PCSK6 IBTK GAB2 RPS16 ERBIN ZBED11 KTN1 THUMPD2 SNAPC5 SP1 CC2D1B SS18 SLC6A6 ZNF655 TMED5 TM9SF4 TMEM14B DCAKD KCTD10 CCDC51 PIH1D1 STX6 CLDND1 PLD3 STAG2 ANAPC5 SLC20A2 NUP62 GTF2H1 NSD2 RBM26 APEX1 CEBPZOS FASTKD3 SELENBP1 HYKK PSME3IP1 TAF1C TRIP12 FBXO22 RNF213 TRMT2B NEK9 HMGN3 UBE2V1 DHRS4 PIGA GLT8D1 CARD8 MCM7 SOX5 SORBS1 PAICS NUP50 RPRD2 AP4B1 TRMU BAZ1A ECSIT PHOSPHO2 SEC24C STX2 UCHL5 PHTF1 OGA RPLP2 VKORC1 MRPL21 POLG IDH2 DPH5 ARL6IP6 RHOT1 NOP16 SRP9 TPT1 MTRF1 FNBP1L NDEL1 FASTKD2 MRM2 DHX9 TPTEP2-CSNK1E TUG1 MFAP3 ALKBH3 MFHAS1 SLX9 TUBB6 NAP1L1 ARRDC1 KIF22 BBLN HMBOX1 BCCIP ZNF687 UNC50 MTDH FAM156A NCAPD2 DDX11 RPL22 LYRM1 RAB28 MSANTD3 HADHA ANK1 HSPD1 STK40 TNPO3 NDST1 FOXJ3 CPSF4 PEX5 DNAJC16 TM2D2 PBK AFMID NUP98 SPOP SACM1L RHOT2 ARFGAP3 PSMD5 PRMT2 ZNF664 USP8 PI4KB PHF21A C12orf43 FNDC3A RPL17 STN1 RABL6 TNK2 FUS PLSCR1 STAU2 PUM2 DDB2 NDC1 SMYD2 SNX11 MBOAT2 NUSAP1 DOCK8 SLC38A1 GRINA ATP5ME TRNT1 HMCES KMT2C PSMD6 VPS28 PABPC1 LRRFIP1 ARPC3 ANXA1 TRAPPC12 HM13 ZNF721 GUK1 HBS1L ARHGEF12 ATP11C SGMS1 HMGN1 RPL30 SEC24B BAX DCLRE1B CYB5D2 NDUFV1 PRC1 KPNA6 BABAM2 LSM1 NDUFB5 ODF2 POLDIP3 ACTR3C TMEM126A TUBA4A CHCHD7 FBXO9 ALDH1A2 SMARCA4 RESF1 WNK4 NUDT8 FBXO7 THRB ARF4 ABHD4 NPEPPS GCFC2 PHTF2 DMD PTER YIF1B NUBP2 SLC71A2 ECD TMEM33 RERE SRP14 CHD4 RPS28 GTF3C2 FCGR2A MRPS18C MGAT4B RCC1 SLC25A44 IMMP1L MRPL18 HDAC1 FBXL6 LRRFIP2 UBXN4 TBL2 MPP1 TRDMT1 MCM3 THBS3 EEF1D TSEN2 IDI1 FBXO3 ZFAND3 RPL13A ANAPC7 SLC35B2 PPP1CA RAB27A ATP5MC3 DNAJC1 REEP5 DNAJC10 ZDHHC7 SLC7A6 POM121 ABCD4 ENDOG CANT1 GABPA RPS2 CENPO SRSF3 MUC1 GTSF1 VDAC1 CENPN METTL6 CHD2 WWOX ZNF573 SRPK2 CMTR1 CDK5RAP2 NUP85 TRAPPC3 SDHAF3 TMEM87A D2HGDH SCAF8 IFT25 CDV3 SAR1B EFHC1 FARSB KHDC4 OSBPL9 DDX55 DNMT1 COX7A2 PLS1 TP53BP1 ST8SIA6 LIG1 SRGN LTA4H RPL10A RPS9 ABCC1 IMMP2L NCSTN ACADVL SPG21 BAZ2A ARL17B DHX40 LDLRAP1 VIRMA TTL RPL8 CHID1 INTS14 RER1 BAG6 HNRNPF SDF2 SLC25A5 UBQLN1 SNRNP70 HERPUD1 NEDD8 WARS1 FKBP14 BECN1 RBMXL1 CEMIP2 CASP10 CHD1L HIRA RBM14-RBM4 IDH3B SCP2 RFC5 PMPCB PHF8 CASP2 MPHOSPH6 CNOT6 TES ZNF207 CARD9 MLH1 TULP4 ACTR1B COG5 NUTF2 TCERG1 SAP30L VAMP7 AIMP1 XRN1 OXSM PRR13 SRRT RPS6KB1 CAST RABGAP1L CRY2 C11orf58 RPL24 TRMT1 MRPS22 TANK CELF2 ZNF451 NABP2 FAR2 ZNF598 PRIM1 MAPK3 STXBP5 ZRANB2 CCDC32 SZRD1 GSTK1 ZNF317 TMEM218 CDK2 PSMB5 MYD88 NUP214 TMEM18 ALDOA CCDC163 TFDP1 ELAPOR2 NOL8 GSTO1 NSL1 NRDC SPAG9 JTB CPEB4 TRIM39-RPP21 PTS RBM4 WSB1 PSMA1 MRPL42 AFF4 PDCD6IP PQBP1 MFN2 ETFA MTMR14 RPS24 AHI1 MAP3K20 IRF2BP2 HMGA1 IK SMN2 PNMA8A PEX7 RAB3IL1 U2AF2 MON2 GADD45A MPV17 PRMT1 POLR2J WDR26 DGKZ CUL4A KHDC1 MRPS18A RIOX2 UBE2I EIF3L PSMC5 SCAMP3 PSMB3 MBNL1 SENP2 NDUFB9 RPLP0 GCAT EPM2A LYPLA2 CPSF6 FIP1L1 ORMDL1 MOSPD3 ZNF707 ATP5MC2 MRPS28 COMMD4 IL17RB SNRK CLK4 GPAT4 CDK16 ZC3H11A VPS26B PPP4R1 OSBP2 MORF4L1 CENPA NDUFAF7 EEF1E1 ATP5MC1 PPIL2 LYPLAL1 AP1B1 EXOSC1 ACIN1 AGPAT1 XPNPEP1 INTS6L MRPL1 NUF2 GZF1 NADK SNRNP48 NAXD TOMM34 POLR3C RALGDS PRICKLE4 MRRF SDHD INTS10 RSPRY1 NECAP2 MED4 SWI5 P4HA1 FAABTP HNRNPC HCCS GLA RPL14 PACRGL GRB10 CUTA APH1A TCTN1 POLR2D RABGGTB ADNP KLHL22 ARL13B RPL27A CDC14B CERS2 PINK1 ATP5F1C METTL3 ICE2 CUTC TCFL5 CEP57L1 NAT9 CYTH1 MRPL2 NBR1 DONSON CFLAR PDCD10 GOLGA2 TAL1 STAU1 TXNL4A ZNF263 CYTH2 GOLM2 PCCB ZCCHC17 ADPRM NUP43 RAB10 APLP2 TMEM150A ZNF7 SRSF4 UBE2B RPS15A PPP1R7 ARMH4 HARS2 PDCD4 LCMT1 SPAG5 SNUPN SREBF1 TRPT1 CLCN3 BPNT1 SKP1 AGO3 MRPL52 TMEM260 NCAPH EIF5 MARCHF7 PPP3CB RPL15 CNOT8 ATP5MF CYREN MLLT10 SPCS2 MAPK6 CKLF GABRE DGCR2 EIF1 MTA1 LUC7L KIF18B BRD7 AKAP8L HMGN2 KLHL7 TACO1 ENOPH1 CTNND1 EIF2S2 SHMT2 NUMA1 ALG8 TSLIG1 FANCA METTL1 RNF216 ATP6V1F ASH2L WDR77 YIPF1 TAF1A LARP7 SNRNP40 AHCTF1 EMP3 ZSCAN31 STX3 SPTLC1 STAR CCNY MYO19 HSPA14 SEC22C ASPH TXNRD1 RAP1B YWHAB AP2B1 SH3BP5L SGSM3 RBM23 UQCRB KDM2B SNRPA TTLL4 NPRL3 CWC25 FBXO38 HEXD MAGEA2B NOP56 TMEM165 XAGE1B NDRG2 KCTD20 SPRED2 WRAP73 SNRPD2 LGALS8 ITGB1 MRPL3 REPS1 ZNF718 SERF2 EXOSC3 TOR1B ENSA TGOLN2 ZNF35 ABHD14B PSAP SMG7 SPIN2B APTX ATP5F1B MDC1 BFAR ACOT8 EIF4B SLC43A3 E2F6 DNAJC21 PRELID3B THEM4 TMOD1 CDC14A MEIOB ICAM3 TMCO1 NELFCD CASS4 ATP11B PRAME DDX41 TCEAL4 NRM SIMC1 SCFD1 PFAS GRAP2 HERC4 UROD CCT3 LRRC42 RTN4 ESRRB ZSCAN26 EPB41 ZC3H4 SMYD3 GGA3 RBM10 TBC1D7 MRFAP1 MRPL43 RHEB FIRRM SUPV3L1 CHMP3 G3BP1 PDHA1 SPICE1 GUSB VMA22 RAB5IF ALKBH2 PSMD14 COPS7B MACROH2A1 SCYL3 GFM2 AMZ2 OAT INPPL1 RBMX MRPL20 ISOC2 R3HDM1 SUN1 TBPL1 EXOSC8 USP4 CWF19L1 RBBP5 LONRF3 PDHB MMS22L PUM1 ATRAID GEMIN7 LTBR CEP57 USP15 CSRP1 DESI1 LAS1L FADS1 IST1 MAZ ZNG1F CSNK2A1 NARF TACC3 CNOT11 ZCCHC7 BBIP1 NR2C1 SMPD4 FNTA PHC2 MAPKAPK2 SDAD1 SLC1A4 EIF4A2 CCDC90B SSRP1 RNF170 IL16 DNAJC18 RHCE PA2G4 TAMM41 RPL35A TCF20 ARMCX6 TIPIN MTRES1 CCT5 HNRNPA1 ZFP64 SYNGAP1 FAM114A2 XPC MDM2 TPD52L2 ATXN7L3B TIMCC SPAG6 SENP1 MYBBP1A ST7 AGBL5 TLE4 EPB41L2 MAP1LC3B TET1 FBXL4 SPIN1 ZNF410 SNX14 MTMR3 DRC4 HBG1 RAP1A RAD51AP1 KXD1 EPS15 CNPY3 ST6GALNAC1 MBD4 KDM4C PTP4A2 KAT6B RETSAT KLHL2 GLRX5 PSMG4 ELL2 INPP5B NDUFV3 MBOAT7 TTC8 RAB5B ORC3 HNRNPH1 PSMC3IP MIF4GD ZNF286A SPART CPED1 ZWILCH PCBP2 GLYR1 TMPO RNMT MED9 LRRC61 ILF3 ABCC5 UBXN11 MED8 ACBD4 PHF3 MRNIP ACOT13 NFYA MIEF1 MYBL2 MSI2 SLC25A37 LAPTM4B ZNG1A PDXDC1 MAPK8 LETMD1 RAI14 ADCY7 MINK1 MORF4L2 UBE2Q2 PGGHG CFL1 TMEM147 RFFL NFYC ANK3 SYNRG CCDC57 TAF8 EIF3I AKR1B1 MPPE1 NCOA4 WTAP SUOX MRPS5 CYP3A5 AURKB DYNC2I1 SEPTIN6 MPHOSPH9 EYA3 TBCK USP10 RABEPK ZC3H15 AP2S1 CLK1 MAPK9 EZH1 HNRNPU AKR1C2 UBA2 ARHGAP17 ILK RPL3 MED24 SEC31A UBE2D3 RNF13 NSUN5 TMEM161B PABPC4 NOLC1 DKC1 RPL26L1 COMT SUMO1 FAXDC2 BPNT2 DNMT3B RNF14 PSMA3 HUWE1 SRSF2 ZNF346 E2F8 TRIM24 PKM PLEKHA2 SPIDR NACA HNRNPLL YKT6 COQ5 PRPSAP2 MAN2A2 ZBTB35 VEGFA SOCS2 DCTN6 PTK2 YIPF3 INTS13 TMEM116 WDR45 MEF2C CLP1 ITGB3BP MAX XPR1 ASAH1 ATP5MG PPT1 CR1L ATP5MJ NUMB NPIPB4 PICALM NDUFA5 MEAF6 DCP2 ANAPC15 USP42 SMN1 SBNO1 SAXO6 SMYD5 PTPMT1 MED20 SCAP ENO3 HBG2 TARBP2 SAYSD1 FAM162A HDAC7 RAB18 DAGLB AGAP3 ACAD8 WDTC1 MASTL VDAC3 FGFR1OP2 NOAZFP ATP6V0E1 GABARAPL1 SUGP1 ANKRD13D KCNAB2 ACTR3B KLHL12 HEPH LINS1 CEP170 JUP RNH1 DCTD CCNL2 HSDL1 NOL11 SFR1 ICMT FUBP1 ALG13 CS DDX17 RSL1D1 CHAC2 PPOX PRRC2B NDUFC1 ZWINT THOC5 ENY2 TRIP13 DENND5A PAPOLA HSPA9 YEATS4 RAF1 OGG1 CCS VWDE THAP7 FBXO25 ATXN2 DARS2 ARGLU1 HDAC3 TEX10 RAD17 ERI2 EIF3F MRPL30 TMEM126B PHF20L1 HMGCS1 GMPPA AKT2 COX4I1 DNAJC9 PDAP1 SLC25A14 ENOX2 CLNS1A LRCH3 LIN9 SNRPE ATG5 SUPT20H ATAD3A YY1AP1 PPM1B CHM MTIF2 BIRC5 RHAG TIMM17A LPIN1 ARID3A GMNN ST6GAL1 TANGO2 ST3GAL3 ACRBP ZNF3 GDI2 TIAL1 CRADD AKIP1 KRT10 NCBP3 ZFAND5 MAT2B DDX19A GHITM BCLAF1 PYM1 CARS1 UBXN2B LZTR1 SUMO2 NCBP2 GMPR2 MIS12 TFPI GNB1 HSD17B11 SLMAP GYPA PDE4DIP SENP6 ACADM ANXA2 PACSIN2 STOML2 CSAG1 UGP2 POC5 CDK10 ATP6V1A GOSR2 LDHA LDLR PPP2R5C EXOC6 GUF1 SNAP23 CCDC68 SNX5 RPL31 FAM204A TRIM4 SSX2IP HDDC2 CANX IFT22 SLC25A3 PNP PILRB STARD5 CDC25A NDUFB8 SAGE1 SYVN1 DNAJB2 SSH1 CREM AKT1 UBE3B PIGT NR1H3 QTRT2 GNPDA1 MCFD2 FBXL12 BRD2 RACGAP1 NUP58 OR51B5 TIMM9 MRPL45 NDUFB3 UBC HIGD1A C8orf88 SRSF9 DBNL PCF11 HMG20A RPS20 RPL5 SLC10A3 AKR1A1 DDIT3 C20orf96 PIGG UBE2D2 TECR NOSIP MTFR2 BCOR NRAS HJV UBE2G2 SERPINF1 ZFAND1 TIMM23 FASTK KDM5A ASF1B ATXN2L ZSWIM8 CTSC MAGI1 RNPS1 PRTFDC1 LSM7 ATG4B CD33 ATP6V1H SLC35D4 ELOVL1 ACTB ZKSCAN5 GTF2A2 ANTXR2 LARP1B SEC13 TFAM CCNB1IP1 ING3 NTMT1 KANSL2 SLBP TSR1 KIF23 AGPAT4 NBPF10 MYL12A SNRNP25 TRA2B DERL3 KRIT1 PIP4K2A SRSF5 UBE2E1 PCYT2 MTBP LCA5L KSR1 ITPRID2 ACP1 VHL RPS4X ZNF37A STARD4 ECM1 CRK LAMTOR3 GOLGA8A LEMD2 COX18 UBP1 DHX15 SETDB2 GTPBP8 SERBP1 YDJC CCNL1 SLC11A2 ANP32E SPTBN2 CT55 TAF11 CCT8 NASP NUCB2 CMC2 EMC1 PHKG2 PSPH MTF2 ZNF780A FAM76B CNIH4 XRN2 KIF13A TRIM33 HDDC3 CLK3 GNAS PSMG1 TENT2 ABI1 LTAP1 TSEN15 NUDT22 TUSC3 CD164 ARMC8 HMGXB4 MRPL32 DCUN1D5 DTX2 ANP32B NDUFS3 PGAP2 PPHLN1 ANKRD11 RPL37A NBPF14 NIPAL3 ZC3H14 ZNF83 BCL2L1 SRR PHKB USP48 TNIK CNOT1 VMP1 RBM3 PCK2 ATF6 HNRNPH3 GYPB CD59 ELOC BCL7B DPP8 PPARGC1B UTP4 PTAR1 ZNG1E NDC80 RBM39 TRNAU1AP FAM50A ZNF714 AP3M1 DFFA PMPCA FXR1 UQCRH COASY ESYT1 INVS THAP6 AMHR2 SELENOP SS18L1 HNRNPAB MICAL2 LDB1 SNX17 FLNC WNK1 ELF2 MLX ESYT2 RACK1 TSLIG2 TRAPPC9 RBM27 STX4 PDCD2 C6orf136 UPF3A ARIH2 COPS3 CD151 ELOB ATE1 ADSL PUF60 ELOF1 ANKMY1 SLC37A4 PHACTR4 GRK3 VPS29 TMX2 CEP350 MKRN2 PHF12 DNAJB12 WDR46 PRPF40B MYO1D MOV10 PSMA5 ZNF195 EEF1B2 CSNK1G3 ARK2N FYTTD1 TOX4 DCAF6 ISYNA1 ALPK1 PRR3 ZMPSTE24 REV1 GORAB CNIH1 UNC119B STAMBP MS4A3 CSNK1A1 ARPP19 GART UBAP2L PGM3 STMN1 MED15 COPB2 TOM1L1 CDCA7L LRRC57 KDM1A ANXA11 EEF1A1 RAB1A MUS81 CTSL PIGX TRIOBP YBEY ZNF189 DDB1 RPS12 AZI2 ECPAS GPHRA NUDT21 PCGF3 SLC3A2 SFPQ CCDC169 AHCYL1 NDUFS5 TOMM5 TUBA1C SMUG1 DDX46 MKNK1 TCAIM BLOC1S6 ACOX1 C1orf174 FIGNL1 DXO SSB TPM3 WDR55 TMEM222 AURKA PSMA6 ELP3 HNRNPA3 MAGOHB RBIS UCKL1 CHEK1 MYEOV DAZAP2 SLC29A1 SLC38A9 KDM4A ERI3 TBC1D17 PABIR2 COA1 BZW2 GANAB STARD10 UPF3B FAM135A LDAH IDH3G HMG20B DSN1 LRIF1 COG4 UXS1 LARP1 ZMYND8 SMIM7 PTGES3 SCLT1 MYH10 SMC4 PTPA IL15RA ATG12 METAP1 IFT46 VPS13D CCDC74A DGUOK HNRNPD SSX1 SNF8 ZNF562 SARNP NIF3L1 ZDHHC6 PRRC2C TMEM263 CYP2R1 HDAC6 GMFG PDK1 FLNA CENPE STAT5A SUPT16H MFGE8 CIAPIN1 SLC25A40 OSBPL3 CPSF7 XAGE1A PARPBP CALCOCO1 HCFC1 RPL13 DNAH14 ZNF711 PPP1R2 C12orf57 TTC9C PPP2R1B FAM193A OSGEP USP9X DET1 AK2 NAGK PCYT1A CDK4 ERICH1 HNRNPK B3GAT3 CEP41 EXOSC9 MAPRE1 MATR3 NME1-NME2 PDLIM5 DNAJC8 RPS6KA3 KMT5A DDHD2 UQCC6 HADH STAT2 YBX3 INTS3 EFCAB14 ZNF558 SREK1 CD55 TBC1D22A ELMOD3 CDC16 CDK1 RNF123 ABL2 CD3D PFDN5 DDX42 SH2B3 MRPL9 RHOC TIRAP SRSF10 EIF2A PI4KA H2AZ2 ANKRD27 SMARCD3 RPS17 NFRKB MCM3AP HDLBP GALNT12 INCENP CNOT10 XRRA1 IGF2BP2 KDM2A MRPS15 EMC4 QKI ZNF273 FTSJ1 HINT1 C6orf89 EMC8 SDCCAG8 ADAR EDEM2 DRAM2 POC1B ATG4A LMBR1 CDK11A TLE3 YWHAZ USP3 CCDC66 NT5C3A KLHL42 RPAIN MRPS6 PSMF1 RGL2 VPS26A SLC25A32 WT1 SRSF7 SACK1A GGCT KLHDC3 SEC11A HAUS2 KLHDC8B IRAK1 EXO1 KLHDC10 HJURP SFI1 NDUFS7 COP1 ROR2 CAPRIN2 RNF138 CLTA TSPAN31 RUSC1 ACLY MTFR1L IKZF1 CLEC16A RPS21 PHB2 GTF2E2 C14orf93 FBXO5 NBPF1 TSPYL2 ATP5F1A MAGEA12 STIL OS9 L3MBTL2 DNAJA3 EPB41L1 RNASEK HERC1 ATP6V0A1 MUTYH DERL2 TNPO1 EHMT2 CREB3L2 TRIM10 SMAP2 DIABLO OPN3 MTHFD2 CDC6 ALG2 TMEM183A TMEM69 S100PBP METTL9 CTSH MYO9B APOBEC3D ACTG1 PUS10 CIRBP RPLP1 TPGS2 NABP1 STRBP CEP55 TJP1 PAIP1 NSDHL FKBP1B MAP4 TFDP2 RPS6KC1 RHBDD1 CDCA7 PMS1 TOR1AIP2 MLST8 GPBP1L1 UROS MKRN1 GCLM RPP14 TRIM65 SLC31A1 MOB4 TMEM9B AASDH ANGEL2 ZNF266 RPSA NPM1 NDUFAF2 CSDE1 UBE2V2 PLEKHB2 ECT2 RPL19 ASCC2 EXOG MMAB METTL21A TP53TG3C STT3A SEC23B WDR4 FUCA2 ISY1 RWDD1 EIF4E ANKRD17 AKNA NDUFA11 SPECC1 TGIF1 ZNF789 PRPF38A SLC39A4 TNRC6C NDUFAF6 RTN3 RAP1GDS1 PPP1R35 XPO7 CNBP GFI1B ZFAND6 RPS3A BORCS7 RPL28 TPD52L1 SUMF2 VEZT PYCR1 EIF4G3 TCF7 IQCB1 MICU1 RFC2 BUD23 TMUB2 AGTRAP UBOX5 EZH2 CGRRF1 ZNF75A RANBP1 PAQR3 NFE2L1 MFF UHRF2 PDCD6 CTNNB1 CENPT VRK2 CUX1 NFIC WAC DRG2 SIK3 TMEM98 ASCC1 MDH1 ZNF638 ARFGAP2 TTLL11 FLNB SIRT3 NLRP1 KRI1 NFE2L2 SSR2 NEMP1 REXO2 EIF3B CARF CTPS1 GTF2I POFUT2 HNRNPR MTHFS LUC7L3 INTS11 PREPL KRT8 PRDM2 RPL41 KCTD9 MTMR2 SHOC2 PTBP3 ZYX EMC3 RPL21 RB1CC1 MYL6B MEF2A TSPAN17 ARL4A NQO1 RSRC1 ATP5PF CSAG3 FCHSD1 GSR ERCC8 FNBP4 RPL27 NONO DHX34 KIAA0319L NCK2 KIAA0586 FUBP3 SCML2 SUGP2 NUDT2 ANKRD10 AIG1 EWSR1 C1orf52 DAP3 MPI HAGHL C1D TROAP TMEM164 CDKN3 UIMC1 ZDHHC16 ZNF669 FAM53C THYN1 EIF4E2 DCAF11 FIS1 ENO1 WDR91 PHF19 CBLL1 PPFIA1 BCAS1 MCRS1 NDUFS1 ABHD3 SLC50A1 ARFIP1 HMBS FTH1 RELA P4HA2 CMC4 RTF2 UMPS TRIM13 UBL5 PLBD2 YWHAE ATAD1 ULK3 SKA2 GCSH NR6A1 EIF2AK1 CCAR1 CAPN7 HK1 FXYD5 ZNHIT1 GTPBP1 MAPK1IP1L NAPEPLD NDUFV2 OGT TIMM17B SNRPG NPL DIAPH1 ELAC2 OFD1 MAMDC4 EIF6 CMC1 KIF2C NPIPB3 IDH3A GTPBP4 RPL7A KHDRBS1 FKBP5 CCNC RSU1 NSD1 DPH7 GAB1 SUB1 SNRPB KDM6A RBM34 HBP1 PPIE ZNF823 KIF9 G3BP2 FAM120AOS MRPL51 PRKAG1 TRA2A AFDN PARL PPM1K RIOK1 SLC10A7 CRELD1 MGAT1 PSMB4 MAEA ACBD3 GIGYF2 ANGPT1 MCM4 ATF4 TMEM39B NOSTRIN MAT2A ABCA7 SPNS1 CTCFL POLB RNF182 GABPB2 ARNT ZNF473 FAM234A SPATS2L STK16 MSL1 SPSB3 DCTN2 LRP8 OSBPL6 TRAPPC4 MAD2L2 MSL3 VCPKMT HSF1 NEK2 IL23R KIFC3 ANKRD13A NUDT1 CDC42 UFD1 FHIT IL18RAP NIPA2 FDFT1 STEAP1B SUPT7L RNF8 RPL26 MTA2 FN1 QDPR ITGB1BP1 PRUNE1 CAPZA1 GGA2 LARP4 ACTR3 SVBP ZNF561 PRDX1 TRMT10B LSM12 KATNBL1 HSD17B4 ACSL3 BPTF SYNCRIP ENPP3 BKGD CFAP298 SMURF2 RBSN NEK1 PDCD11 POLR1D CENPS-CORT CAV2 ZBTB7B ERBB2 CLTB NT5C2 AGPAT5 IMP4 SLC67A2 CDK5RAP1 HP1BP3 SSBP1 SLC30A10 RAB11FIP1 POMT2 RHBDF1 MARCHF8 SRRM2 TCF3 MTRFR ELK1 GTPBP2 GLUL BOLA2-SMG1P6 DNAJB6 CAMLG DAP SLC35B1 SDCBP PPIL3 NUP54 GTF2H2C RECQL4 NUP62CL FBH1 PLAGL1 SYNGR2 ATP6AP1 CSNK1D FAM13B ADD3 RPGR SERPINB6 NPRL2 MARCHF6 TOP3B NSD3 ZCCHC10 ECHDC1 CHST11 CENPK ISCU FYN EIF3M DNAAF2 LRBA CCND3 RNF220 TP53BP2 SLC20A1 SETD5 CDK5RAP3 METTL2B PSMD11 MAPKAP1 CDC45 FDPS RNF167 GYG1 DPM1 BRD9 PKP4 CBFB PPP4C MAF1 NQO2 COPS5 EI24 EDF1 U2AF1 ATP5MK MAP3K4 NCAPG2 DAB2 RNF181 TRAPPC10 DDX21 NNT ZNF512 HSP90AB1 GGA1 CRCP DPY19L4 OLA1 TMEM68 PLCD1 MED14 TMEM230 SAMD4A YY1 PTPRA STAT3 NUDT7 H2BC11 MBD1 DHDDS POLR2G SLC37A3 ZNF30 EEF1AKMT2 KLF3 TBL1XR1 FBXO28 RBCK1 ZNF706 ACSM3 POFUT3 MOGS FCSK MRPS27 SLC35A2 S100A13 SLC25A17 RNF145 STX16 ZNF226 GRHPR SRP72 ATG10 CDC42SE1 TRIM6 PHIP COX20 RBM25 POT1 NSUN2 FBXW5 YIF1A YBX1 GPBP1 DDX18 ARHGEF7 TBC1D25 ANO9 PIF1 XPO6 SETD6 ATP2A3 PSMA4 BMS1 GON4L BTF3 DEF8 UGGT1 TAB3 VPS26C ABHD18 NAGPA MELK RBM14 PTMA TIMM8B CMIP AP1S2 NME6 TRIM39 PSMA2 MPZL1 AMPD3 BNIP2 NEDD8-MDP1 PTCD3 IDH1 ARPC4-TTLL3 NUDCD3 DPH2 HPCAL1 TOPBP1 PRKAG2 MPDU1 HNRNPDL MYB ATP6V0B DYNLRB1 DNM1L MKKS MYNN COX10 RPS3 MAP3K7 EHMT1 SREBF2 FKBP1A CASP8 AZIN1 NADSYN1 ZRANB3 SDHC REDIC1 TTI2 BICD2 DEPDC1 ANAPC16 NME4 NSUN4 THUMPD3 ATG16L1 SGO1 LMO2 DDX5 GFUS USF1 ZNF618 PHF7 RAD51C COA6 INTS9 NDUFA3 AP1G2 CDR2 DDX51 RPE SP100 DNAJC5 METAP2 MCCC2 CENPV CIZ1 TEX261 RHD SRSF6 TAF6 ASNS TACC1 NXF1 CHAMP1 CLTC RBM4B PSMC6 H2BC12 CDKAL1 ALG3 FDX2 UGCG TMEM138 ARMC10 SLC25A19 MYL6 VPS33B KCNH2 UAP1 CCT7 RBM41 SRSF11 DPAGT1 DHRS2 NCOR2 RO60 PIN4 TNNT1 ALDOC HDHD2 OARD1 PABPC1L BCL2L11 ST7L NCOR1 OCIAD1 DROSHA CEP290 SEPTIN7 ZSWIM7 XPO1 NDUFA8 KIZ UBB ATF7IP2 EXOSC2 WIPI2 ATF2 NMU TRAK1 TTF2 CNOT2 FYRD1 PTRH2 ABITRAM DRG1 BACC1 UBE2L3 SMIM19 MLF1 CAPN2 EIF4G2 CYBA DHX30 XPNPEP3 KATNB1 DGKA RNF7 CLTCL1 SOD2 ZNF106 VRK3 KARS1 ADIPOR1 RNPEP ZNF384 BUB3 FGF13 RBM5 OAZ1 ALAS2 CYRIB PFKFB4 IMMT PNPO NUB1 VAPA LMNB1 ZHX1 HYAL1 SORCS1 TUBGCP4 UQCRQ RAN REV3L RNASEH2B GCDH IQSEC1 TBCCD1 SRRM1 WDR45B RFC4 SAT1 IVNS1ABP METTL13 GBA2 C18orf21 DALRD3 UBE4B NSFL1C TIA1 XPOT ITFG1 PRMT5 LYSMD1 NUCLEOLIN RPL11 HSDL2 LTBP1 SRP19 TFG UBAC1 NGLY1 DCBLD2 VEPH1 MGST2 SH3BGRL2 WDR25 RWDD3 ORC4 ZNF551 COPB1 CAPRIN1

Column: supp_gad.316034.118_Supplemental_Table6_hnRNPA1_DDX_shared_binding_sites.xlsx-A1_D5_ABC_IP_Adapter_hg19Aligne-MGEA5
Caption: Supplemental Material
Genes (225): UBALD2 PTMS TIMM10B GTPBP2 VEGFA MCM8 TLE5 HNRNPL OPLAH SLC6A8 SRRM2 H1-4 KMT5C ZNF706 TJAP1 TAF10 PTTG1IP ACAP3 JUN PIM1 SLC4A2 NARF DDX39A HMGN1 HNRNPH1 E4F1 U2AF2 NDUFS7 MKNK2 MRPL28 NFE2 REPIN1 RPS7 IRF2BP2 SPIN2B LDB1 EGR1 EIF1 PURA UQCRH RPL35 CALM2 MDK THRA HNRNPD MICALL2 RAN NOL3 DPP7 PNN EEF2 LENG8 CFD NAPRT ADAT2 SRSF6 SRRT PFN1 PDLIM7 FASN SYNCRIP CKB JUND HYOU1 AZU1 DVL1 HNRNPU CIRBP VEGFB RBP5 PRAME ANKZF1 BNIP3 MIDN HSF4 XPO1 ZNF512 RPS8 TRIM65 ARL6IP4 ATF4 SLC29A2 MATCAP1 PRSS21 SRSF4 ICAM5 OAZ1 EEF1A1 GABRE HNRNPAB HNRNPH3 TMUB1 SOCS2 H3C10 STXBP2 SDF2L1 HMGN2 EIF4A2 RSRP1 LTBP4 CALR PTBP1 RCC1 FASTK NOXA1 GIGYF1 TMEM168 FUS TRIM56 CPNE7 GPX4 PIAS4 PHF23 SSX3 ANKRD9 DRD4 H2AZ1 GATA2 PLEKHH3 OGFOD2 TSC22D4 PGAP6 LAMTOR4 HNRNPA3 FTH1 ZNF692 EGFL7 HMGB1 CHTF18 CCDC32 RANBP1 NAMPT LYL1 HSP90AB1 MYLIP HSP90B1 OGA RPL41 ACTG1 CASC3 ZBTB7A H1-2 BST2 CYBA NCDN AMDHD2 INTS11 UBE2J2 SLC25A43 CXXC1 PNMT FSCN1 UBC GIPR RPS25 EMD PIM3 BEX4 HSPA5 PTP4A2 TRMT2A ZNF440 RPLP2 ZNF385A EDF1 MVD NT5C SLC1A5 HNRNPDL DCXR TOMM40 PLXNB2 COPS3 DUS1L WSB1 VAMP2 SFPQ H2AC6 NFKBIA HMGB2 HSPB1 LSM7 DAZAP1 TPI1 ARHGDIA IER2 CSRNP1 BSG FKBP2 ISYNA1 BBC3 STAT5B RPS12 MAFG ABHD17A RPL7A POLR2C ACTB HMGA1 KLF10 GPI REEP6 MAPK15 H3-3B DNAJB1 TAF1D DMAC2 ENO2 MAT2A BHLHE40 ABO PPIF HOXC9 PGGHG TRIM28 HMG20B RHOT2 MAP3K12 CBX4 SET INAFM1 PTGES2 GUK1 SF1 SAP30
